Paper: PMC12839910
Source: Rummagene, which extracts columns of genes from supplementary tables. Genes are given as human symbols even where the study used another organism, and not in the table's order.

Column: cimb-48-00108.nxml-Table_2-Example_Hub_Gene
Genes (7): ITGA5, ABCC8, ESR1, PROM1, PAX6, HSP90AA1, MAGEA11

Column: cimb-48-00108.nxml-Table_3-Example_Hub_Gene
Genes (9): BARX2, KIF5B, SH2D6, SLC1A5, PRKG1, RASGRP3, ABCA6, ACTA1, PROM1
